Paper: PMC11560925
Gene lists read by software from the paper's tables and supplementary files (Rummagene). Names were converted to human gene symbols, whatever the organism studied; row order is not kept.

Column: 41467_2024_53398_MOESM4_ESM.xlsx-Fig_3-Unnamed_3
Genes (249): NUP85, CKAP2, GUK1, TMED7, SLC30A7, SF3B2, CREB1, SAFB, P4HB, P3H1, DENND10, MED17, GNL3L, RRM2, ANLN, PRP4K, RBBP4, USP22, CCNL2, RPL32, MORF4L2, RANBP2, PHRF1, SUPT6H, NCK1, ALG3, NSRP1, MFAP1, HSPA9, PRC1, LSM14A, COPB1, YAF2, GPX4, RSF1, BDH1, SHMT2, TFIP11, RPL30, RSRC2, CEP85, SAMM50, YEATS4, LUC7L2, SUCLG2, ZC3H18, HIRIP3, EIF2B3, DIMT1, APRT, SEH1L, AP1B1, MEPCE, GINS3, MATR3, NBN, TMED9, GATAD2B, LRPAP1, MCRIP2, HECTD1, NFIA, KIF22, RBL2, NDUFAF3, INCENP, DDX17, CARNMT1, ZBTB11, NSUN2, AVEN, DHX16, LARP1, MTMR1, NOSIP, GEMIN8, MYDGF, KIF11, KHDRBS1, WNK1, EFTUD2, IMMT, TOP2A, SUV39H1, PIP5K1A, HSPA14, TMF1, CDCA8, TM9SF2, THAP11, PIK3C3, CCNB2, ARHGAP25, SMG7, SRSF3, NELFE, RREB1, UBTF, TPX2, PIP4K2C, LPCAT2, MRPS9, B2M, DDX47, NOL12, SRSF10, RBM15, SMC3, RPL28, PWP1, UBAP2, MAT2A, MAGED2, PAK4, EIF4G1, NCBP2, WDR76, NUP93, BRD9, RNF113A, WEE1, PDIA4, DHX34, GMNN, RTCB, PATL1, SELENOO, WDR26, ATAD3A, SRRM1, POLR2E, RPL38, SSRP1, MPG, LMNB2, PRPF19, EIF4ENIF1, SGO2, DRG1, MSH6, PPIG, SDE2, MED29, VAV2, MMAB, NUP43, NUSAP1, BCL7C, SELENOH, CWC22, DNTTIP1, PUM1, SCRIB, KIF2C, GTSE1, SNRNP70, NOP58, RXRA, PPP2R5E, SLC35E1, SEC61A1, SRXN1, AK6, PRPF38B, RPL36AL, CANX, POLR2H, DDOST, DIAPH1, EIF4A2, OTUD5, CDKN2AIP, OBI1, RIC8A, ILF3, SRSF7, ACIN1, CPSF2, MRI1, ORC4, UCK2, AAGAB, SMNDC1, RPL18A, IRF2, ABR, SRSF1, TMX2, NOM1, BCL2L11, SRP72, ACSL5, POLR1D, SLBP, GALNT7, RPL5, SPEN, OTUD4, RER1, TMPO, TUBG1, SRSF9, SND1, RPL13, ABT1, HDLBP, VDAC1, RWDD4, NUP133, ARL8B, ATP2C1, ORC6, POM121C, NUCKS1, LEO1, SQSTM1, INTS5, CHAC2, POU2F1, THRAP3, RPS15, COG1, BZW1, CCDC86, CCNA2, CINP, CYP51A1, TAF12, NUP160, RBCK1, DIPK2A, SAC3D1, FXR1, AURKA, SPTY2D1, MBIP, CDCA5, DUSP12, PPAN, NOMO1, NLE1, SNRK, PUM2, SDHAF3, HSP90AB1, SRPK1, YRDC, PRPS2, RACK1
